Paper: PMC11130314
Source: Rummagene, which extracts columns of genes from supplementary tables. Genes are given as human symbols even where the study used another organism, and not in the table's order.

Column: 41598_2024_Article_62966.nxml-Table_1-Gene
Genes (8): GAPDH, HK2, IL4, IL6, LDHA, MRC1, PFKFB3, PKM
